Gene lists read by software from the paper's tables and supplementary files (Rummagene). Names were converted to human gene symbols, whatever the organism studied; row order is not kept.

Genes (66): TLR4, TAB2, CCL19, TRAF6, TRAF2, CXCL2, TAB3, ATM, IKBKG, IKBKB, EDAR, RIPK1, LBP, TRAF3, MALT1, CD40LG, RELB, CCL4, CXCL3, BLNK, LAT, LTB, BTK, UBE2I, MYD88, BCL2, ZAP70, TAB1, TRADD, BCL10, NFKB2, CSNK2B, PLCG2, TIRAP, PIAS4, CYLD, ADAM12, RIGI, VCAM1, CCL13, LCK, IL1B, LYN, ICAM1, CD14, CHUK, TRAF5, CXCL8, TRAF1, IRAK4, IL1R1, EDA, NFKB1, NFKBIA, IRAK1, BIRC3, PLCG1, CXCL12, PIDD1, BIRC2, XIAP, CFLAR, LY96, CCL21, LTA, TNF
Column: AEM.02263-20-s0002.xlsx-Table_1-LABEL
Caption: Supplemental file 2

Genes (15): TAB1, IKBKB, TLR4, CHUK, LBP, MYD88, TIRAP, TRAF6, LY96, CD14, IRAK1, NFKB1, IKBKG, NFKBIA, RIPK1
Column: AEM.02263-20-s0002.xlsx-Table_2-LABEL
Caption: Supplemental file 2

Genes (5): LY96, TIRAP, LBP, CD14, TLR4
Column: AEM.02263-20-s0002.xlsx-Table_3-LABEL
Caption: Supplemental file 2

Genes (35): TAB2, TRAF6, IRAK4, NFKB1, TAB1, ATM, PIDD1, IKBKB, CYLD, CHUK, TAB3, ADAM12, LYN, RELB, XIAP, ZAP70, RIGI, PIAS4, PLCG2, NFKB2, BLNK, LCK, BTK, NFKBIA, TRAF3, TLR4, RIPK1, ICAM1, CSNK2B, PLCG1, IRAK1, TRAF5, BIRC3, MALT1, BIRC2
Column: AEM.02263-20-s0002.xlsx-Table_7-HUMAN_PROTEIN_NAME
Caption: Supplemental file 2

Genes (49): CYLD, TNFRSF11A, LCK, RELA, BLNK, IRAK4, TRAF3, CARD14, TNFAIP3, CARD10, RIPK1, CSNK2B, NFKBIA, CHUK, MAP3K14, SYK, MAP3K7, TICAM1, IRAK1, LYN, BIRC3, PRKCB, TAB1, TRAF6, MALT1, BTK, IKBKB, XIAP, TRIM25, ICAM1, ATM, PIDD1, BIRC2, TRAF5, PRKCQ, ZAP70, CARD11, RELB, PLCG1, PIAS4, ERC1, PLCG2, TLR4, RIGI, NFKB1, PTGS2, NFKB2, TAB3, TAB2
Column: AEM.02263-20-s0002.xlsx-Table_7-HUMAN_PROTEIN_LABEL
Caption: Supplemental file 2

Paper: PMC7851693
